Source: Rummagene, which extracts columns of genes from supplementary tables. Genes are given as human symbols even where the study used another organism, and not in the table's order.

Genes (26): SMC4, HNRNPU, FXYD7, PPRC1, MAN2B2, STRIP1, EDC4, MRPS25, STX12, AAMP, AR, MAX, CHTOP, SQLE, SLC14A1, FYCO1, SPARC, SDR39U1, RAD23A, SLC18A2, KRT23, NDUFS2, SETBP1, UNC45A, REPIN1, XPC
Column: jcav17p0382.nxml-Table_3-Unnamed_0

Genes (5): SEC11C, SH3KBP1, ANKRD36B, STEAP4, RPS24
Column: jcav17p0382s1.pdf-1-Down-

Genes (5): CTCF, NR3C1, SMARCA4, EP300, ESR1
Column: jcav17p0382s1.pdf-2-Activated

Genes (5): HSD17B10, HSD17B8, EPHB1, HSD17B11, CYP3A5
Column: jcav17p0382s1.pdf-3-Gene

Genes (31): IL18BP, IL1R1, SCD, IL7R, IL13RA1, NFKBID, NFKBIL1, IL11RA, PPARGC1B, PPARD, LPCAT3, NFKB2, IL15, IL32, IL18, PPARA, IL33R, IL16, NFKBIZ, IL10RB, IL6R, LPL, NFKB1, IL17RA, IL23A, IL4R, IL5RA, IL2RA, IL31RA, IL2RB, IL18RAP
Column: jcav17p0382s1.pdf-6-LPCAT2

Genes (11): CCL4L2, NLRP6, NLRP1, SOCS2, NLRP3, CCL5, CCL4, CCL3L1, PTGS2, NLRP2, NLRP12
Column: jcav17p0382s1.pdf-7-CCL28

Paper: PMC12825430
